Paper: PMC11019363
Source: Rummagene, which extracts columns of genes from supplementary tables. Genes are given as human symbols even where the study used another organism, and not in the table's order.

Column: mmc2.pdf-8-EBF1
Genes (18): GABPA, ZNF711, ELF1, ETV1, ERG, IRF3, YY1, ETV4, GFY, FLII, IRF1, IRF2, ARHGAP24, IRF8, STAT6, ETS1, ZFX, BATF
